Source: Rummagene, which extracts columns of genes from supplementary tables. Genes are given as human symbols even where the study used another organism, and not in the table's order.

Genes (13): IL2 TNF CCL4 CCL20 CCL2 IL1RN IL15 CCL3 IL17A CXCL8 CXCL9 IL10 CXCL10
Column: jiy585.nxml--Variable
Caption: for classifying the phases, with twice the score of the next most predictive marker (**Table 3**)  Scaled Variable Importance Projection Scores and Individual Diagnostic Performance of the Top 12 Contributing AnalytesCCL2IL-12p70IL-1αIL-1βCCL4IL-1RNCXCL8CXCL10IL-17ACXCL9CCL20CCL3

Genes (9): CCL4 CXCL9 CXCL10 IL17A CCL3 IL1RN CCL2 CCL20 CXCL8
Column: jiy585.nxml--Cytokine_Chemokine

Genes (10): CD69 CXCL8 CCL4 CCL3 CXCL10 CCL20 CCL2 IL1RN IL17A CXCL9
Column: jiy585.nxml--Outcome_Variable

Paper: PMC6386813
